Paper: PMC6425951
Gene lists read by software from the paper's tables and supplementary files (Rummagene). Names were converted to human gene symbols, whatever the organism studied; row order is not kept.

Column: NIHMS1523866-supplement-2.xlsx-GSEA_List_Linked-Unnamed_1; NIHMS1523866-supplement-2.xlsx-GSEA_List_Plaintext-PROBE
Caption: This analysis revealed strong enrichment for the FOXM1 transcriptional network in USP21-amplified breast cancers (**Table S1**)
Genes (112): ANP32E, APOLD1, ARHGAP11A, ARHGAP11B, ASPM, ASXL1, ATAD2, AURKA, AURKB, BTN2A1, CALM2, CCNA2, CCNB1, CCNB2, CDC20, CDCA2, CDCA8, CDK1, CDK19, CDKN2D, CDKN3, CENPA, CENPF, CEP192, CHEK2, CIT, CKAP2, CKAP2L, CKAP5, CNIH4, CNTRL, DEPDC1, DHRS7B, DLGAP5, DZIP3, ECT2, ESPL1, FBXO5, FNBP4, FZR1, GBA1, H2AC11, H2AX, H2AZ1, HJURP, HMGB2, HMMR, HNRNPA2B1, HSPA13, INCENP, IP6K2, JPT1, KBTBD2, KIF11, KIF14, KIF18A, KIF18B, KIF20A, KIF20B, KIF23, KIF2C, KNSTRN, KPNA2, KRAS, LMNB1, MAD2L1BP, MED27, NAV2, NCAPD2, NEK2, NUCKS1, NUF2, NUSAP1, PHF19, PI4K2A, PIF1, PIMREG, PLK1, PPM1B, PPP1R10, PRC1, PTMS, PTTG1, QSER1, RACGAP1, RFWD3, RNF26, SACK1D, SFPQ, SKA2, SMAD3, SMAD6, SPAG5, SPC25, STK17A, SVIL, TAF5, TMBIM6, TOP2A, TPX2, TTF2, TTK, TUBB4B, UBALD2, UBE2C, UBE2S, USP13, WEE1, ZBTB5, ZMYND8, ZNF165, ZNF785

Column: NIHMS1523866-supplement-2.xlsx-GSEA_List_Linked-Unnamed_3; NIHMS1523866-supplement-2.xlsx-GSEA_List_Plaintext-GENE_SYMBOL
Caption: This analysis revealed strong enrichment for the FOXM1 transcriptional network in USP21-amplified breast cancers (**Table S1**)
Genes (94): ANP32E, APOLD1, ARHGAP11A, ARHGAP11B, ASPM, ASXL1, ATAD2, AURKA, AURKB, BTN2A1, CALM2, CCNA2, CCNB1, CCNB2, CDC20, CDCA2, CDCA8, CDKN2D, CDKN3, CENPA, CENPF, CEP192, CHEK2, CIT, CKAP2, CKAP2L, CKAP5, CNIH4, CNTRL, DEPDC1, DHRS7B, DZIP3, ECT2, ESPL1, FBXO5, FNBP4, FZR1, GBA1, H2AC11, H2AX, H2AZ1, HMGB2, HMMR, INCENP, JPT1, KBTBD2, KIF11, KIF14, KIF18A, KIF20A, KIF23, KIF2C, KPNA2, KRAS, LMNB1, MAD2L1BP, NAV2, NCAPD2, NEK2, NUCKS1, NUSAP1, PHF19, PIMREG, PLK1, PPM1B, PPP1R10, PRC1, PTMS, PTTG1, QSER1, RACGAP1, RFWD3, RNF26, SACK1D, SFPQ, SMAD3, SMAD6, SPAG5, STK17A, SVIL, TAF5, TOP2A, TPX2, TTF2, TTK, TUBB4B, UBALD2, UBE2C, UBE2S, USP13, WEE1, ZBTB5, ZNF165, ZNF785
